Gene lists read by software from the paper's tables and supplementary files (Rummagene). Names were converted to human gene symbols, whatever the organism studied; row order is not kept.

Genes (10): GNA13 TRIM68 MT-CO2 SOCS1 FGF2 SMARCA5 GJA1 CASP7 ZEB1 DOHH
Column: ijms-19-04088.nxml--Direct_Targets
Caption: in PCA development. The results of the miRNA search in OncomiRDB are shown in **Table 5**  Participation of identified predictors in the development and progression of prostate cancer according to the OncomiRDB databaseFGF2CX43TRIM68SOCS1COX2CASP7TP53 BBC3BAK1GNA13ZEB1SMARCA5DOHH

Paper: PMC6320807
